Paper: PMC8452393
Gene lists read by software from the paper's tables and supplementary files (Rummagene). Names were converted to human gene symbols, whatever the organism studied; row order is not kept.

Column: BMRI2021-7561645.nxml--Name
Caption: we analyzed the main network using cytohubba and obtained the top 10 genes (see **Table 1**)  Top 10 DEGs in the network ranked by the MCC methodIL6FOSMYCCXCL8PTGS2SOCS3SOCS1FOSBFOSL1JUNB
Genes (10): CXCL8 FOS FOSB FOSL1 IL6 JUNB MYC PTGS2 SOCS1 SOCS3
